Paper: PMC7402735
Gene lists read by software from the paper's tables and supplementary files (Rummagene). Names were converted to human gene symbols, whatever the organism studied; row order is not kept.

Column: medi-99-e21297-s003.xlsx-Up-DEG
Caption: Supplemental Digital Content
Genes (260): ABCB10, ABCC4, ADGRF4, ALAD, ALDH8A1, ALYREF, AMOTL2, ANKRD49, AP5M1, ARFGEF1, ARHGAP12, ARHGAP27, ARL1, ARL13B, ARL5B, ARMC1, ARPC2, ATF1, ATG2B, ATP10D, ATP6AP2, ATP6V0A1, BAG5, BCL2L2, BIRC2, BMAL1, BRD1, BRD2, BRWD1, BTBD10, BTG1, BUB1, C22orf23, C2CD4A, C2orf15, C3orf52, C6orf132, C6orf62, C9orf78, CASP3, CCNT2, CCNY, CCSAP, CDC50A, CEBPB, CEBPG, CERK, CHIC2, CHMP4B, CHMP7, CHTF8, CIAO2A, CLIC1, CLPTM1L, CMAS, CMTR1, CMTR2, CNIH4, COP1, COPS7B, CPAP, CPNE1, CPOX, CRIP2, CRY1, CSPP1, CTNNBIP1, DCPH1, DDX50, DDX52, DGUOK, DIO2, DLX3, DNAJC5, DNAL4, DPP9, E2F2, E2F6, EIF4A3, EIF4G1, ELOF1, EMC7, EPHA2, ETNK1, FAM131A, FRMD6, FYTTD1, FZD6, GADD45A, GAR1, GNL1, GPATCH2, GRAMD1C, GRWD1, GTF2E1, GTPBP4, HARBI1, HERC4, HIF1AN, HIKESHI, HNRNPH3, HTATSF1, IER5, IKZF2, ITGAV, KCTD11, KCTD5, KDM4B, KDM7A, KLHL42, KRCC1, L3MBTL3, LSM2, LSM4, MAFG, MAGEF1, MAP4K3, MAP4K5, MAPK14, MAPKAPK2, MAPRE3, MAZ, MB21D2, MCL1, MCUR1, MDFIC, MED10, MFN1, MFSD1, MIEF2, MOB4, MRFAP1L1, MRTFA, MTF2, MTHFD2, MTMR12, MTX2, NAPEPLD, NCBP1, NCBP3, NDFIP2, NDRG1, NECAP1, NFYB, NMU, NOAZFP, NOC3L, NRARP, NSUN4, NUDT1, NUDT12, NUP58, ORMDL3, OSBPL8, PABIR2, PAGR1, PAK6, PANX1, PAQR3, PCYT1A, PDPK1, PERP, PEX1, PEX5, PGBD2, PGK1, PHACTR4, PHF5A, PIGX, PITHD1, PLA2G2F, POLD2, POLDIP2, POLR1C, POLR2H, POT1, PPP4R1, PPP4R2, PPP4R3A, PRKX, PRPF4, PSAT1, PSMA7, PTGS1, PTPN1, PUS7L, R3HDM4, RAP2C, RAPGEFL1, RCN2, RGS12, RMP64, RNF138, RP9, RPS28, SDC4, SEC24B, SFXN2, SIAH2, SLC25A14, SLC25A25, SLC35A3, SLC35A5, SLC44A1, SLC4A5, SLK, SLTM, SMARCAD1, SNRNP40, SOCS7, SPOPL, SPTLC1, SRSF8, STX10, SUN1, SYK, SYTL2, SZRD1, TAP2, TAPT1, TBC1D12, TBC1D14, TET2, TEX30, TIMM21, TLK1, TMED8, TMEM14B, TMEM167A, TMEM167B, TMEM50A, TMEM70, TMEM87B, TMTC3, TRAK1, TRIM25, TRMT11, TSPAN5, TSPYL4, TUBD1, TUBGCP3, TXK, UBAC2, UBALD2, USB1, WDR45B, WDR5, WRN, YRDC, ZBTB14, ZBTB33, ZBTB41, ZCCHC9, ZNF316, ZNF512B, ZNF569, ZPR1, ZRANB1, ZWINT, ZZZ3

Column: medi-99-e21297-s003.xlsx-Down-Table_S1_Compared_with_the_healthy_controls_the_differentially_expressed_genes_of_vitiligo_lesional_perennial_and_non_lesional_skin
Caption: Supplemental Digital Content
Genes (74): ADGRE2, AIF1L, AP2B1, ASH1L, ATRN, BEX3, BHLHE41, BMPR1A, BPIFB4, CARD16, CBLN3, CDH3, CDKN1B, CLU, COL15A1, CPQ, CRABP2, CRY2, DAGLA, DLGAP1, ENHO, EPB42, ERLIN2, EXOC7, FNDC9, FSTL4, GABBR1, GLUL, GRID1, GRINA, GRPR, HERC2, HSPB6, JAG2, LSAMP, LZTS1, M1AP, MAGEH1, MAP9, MED12, MEIS3, MPV17, MT-ATP6, NFATC2, ONECUT2, OS9, PBXIP1, PRCD, PTPRR, QRICH2, RBM20, RIN3, ROBO1, RPS8, RSPH9, SCD, SCUBE2, SELENBP1, SIDT1, SLCO2A1, SLITRK2, SPRY1, SRBD1, STRADB, SUCLA2, TBCK, TIE1, TRIO, TTLL1, UPK2, WFIKKN2, ZNF423, ZNF426, ZNF671

Column: medi-99-e21297-s004.xlsx-TF_Pivot_result_sort-Unnamed_1
Caption: Supplemental Digital Content
Genes (41): APEX1, ARID3A, BRD7, CEBPD, E2F1, E2F4, E2F6, EP300, ERCC2, ESR1, HAND2, HDAC1, HES1, HNF4A, IFI16, IRF1, KLF5, MITF, NF1, NFKB1, NR3C1, OTX2, PAX8, POU1F1, PROX1, PTTG1, RB1, RBL1, RELA, REST, SOX10, SOX9, SP1, SP4, SREBF1, SREBF2, TFEB, TP53, VHL, YBX1, ZBTB16
